Gene lists read by software from the paper's tables and supplementary files (Rummagene). Names were converted to human gene symbols, whatever the organism studied; row order is not kept.

Genes (20): AURKA BUB1B CCNA2 CDK1 CEP55 CHEK1 DTL KIF11 MAD2L1 MCM4 MELK NCAPG NUSAP1 PLK1 PTTG1 RFC4 RRM2 TOP2A TPX2 UBE2C
Column: fgene-11-00045.nxml--Gene
Caption: genes were identified from high to low according to their degree of connectivity ( **Table 1**)  Top 20 hub genes with higher degree of connectivityCDK1CCNA2TOP2APLK1MAD2L1AURKABUB1BUBE2CTPX2RRM2KIF11NCAPGMELKNUSAP1MCM4RFC4PTTG1CHEK1CEP55DTL

Paper: PMC7046836
